Source: Rummagene, which extracts columns of genes from supplementary tables. Genes are given as human symbols even where the study used another organism, and not in the table's order.

Genes (12): EPAS1, EPO, HIF1A, IL1B, IL6, NFKB1, SLC2A1, TGFB1, TLR2, TLR4, TNF, VEGFA
Column: ijms-25-13327.nxml-Table_3-Gene

Paper: PMC11679586
